Paper: PMC12540880
Source: Rummagene, which extracts columns of genes from supplementary tables. Genes are given as human symbols even where the study used another organism, and not in the table's order.

Column: 41598_2025_20446_MOESM1_ESM.xlsx-Sheet1-Gene
Genes (491): ABHD8, ABR, ACSF3, ACVRL1, ADGB, ADGRG6, ADGRL3, ADNP, AEBP1, AFDN, AFG3L2, AHCTF1, AK1, AKAP12, AKAP17A, AKAP8L, AKAP9, ALOX5, AMPD3, ANTXR2, AP1B1, AP1M1, APC, APLNR, APPL2, ARHGDIG, ARID4A, ARID4B, AS3MT, ATG16L1, ATP2B1, ATP8B2, AVPR1A, B3GNT9, BCL2L1, BCLAF1, BLK, BLNK, BMERB1, BMP4, BOD1L1, BOK, BPTF, BRD1, BRWD3, C11orf96, C17orf113, CADPS2, CALD1, CAMK2D, CAMSAP2, CARMIL3, CARS1, CASK, CAST, CAVIN1, CC2D1B, CCAR1, CCDC134, CCDC88C, CCDC91, CCPG1, CD2AP, CDC25A, CDC42BPB, CDC5L, CDK5RAP2, CDX2, CEBPD, CENPF, CEP162, CEP250, CEP290, CEP63, CEP83, CEP95, CFAP221, CFAP36, CFAP73, CGNL1, CHAC1, CHL1, CHRM4, CHST3, CIB1, CLEC19A, CLIP2, CLSPN, CLUH, CNKSR2, CNN2, CNTRL, COBL, COL14A1, COL5A1, COLEC12, CRACD, CRIP2, CRNKL1, CSMD1, CSMD3, CTDP1, CTNNAL1, CTR9, CUL2, CUL4B, CWC22, CWC27, CWF19L2, CXCR4, CYB561, DAPK3, DCLK2, DDX41, DEK, DIAPH1, DIO2, DIRAS1, DIRAS2, DLG1, DLGAP4, DNAJB4, DNAJC1, DNAJC13, DNAJC2, DNAJC21, DNAJC8, DNTTIP2, DOCK3, DPM2, DRAM2, DRC7, DZIP1, EEA1, EEF1A1, EGR4, EIF3J, EIF5B, ELOVL1, EMSY, ENDOU, ENG, ENOX2, ENTPD7, EPB41L1, EPB41L3, EPHB3, EPYC, ERCC5, ESF1, ETNPPL, EXOSC10, EXOSC9, FABP3, FADS6, FAM13A, FAM161A, FAT4, FER1L6, FERMT2, FHOD3, FOS, FOXN3, GALE, GBA2, GCC2, GCNT7, GGNBP2, GIGYF2, GKAP1, GKN2, GLTP, GNG12, GNL2, GNL3, GOLGA1, GOLGA4, GOLGA5, GPATCH1, GPRC5C, GRIA3, GTPBP4, HIC1, HMCN1, HMGA1, HMGB2, HMMR, HOMER2, HPGDS, HPX, HSF5, HSP90B1, HSPA4, HSPA4L, HSPB1, HSPH1, HYAL1, HYAL2, HYOU1, ID4, IDE, IFT54, INHBA, IWS1, KIF1A, KIF21A, KIF23, KIF3C, KLHDC8A, KRR1, KRTCAP3, KTN1, KYAT3, LAMB2, LAMP5, LARP7, LEO1, LONRF3, LRPAP1, LRRC42, LRTOMT, LUC7L2, LUC7L3, LYAR, MACF1, MAP4K4, MAP7D2, MAST4, MCC, MFSD12, MFSD2A, MGP, MGST3, MICALL1, MINDY4, MMP16, MNS1, MORC3, MPHOSPH10, MRPS27, MTRF1, MYBBP1A, MYH10, MYL9, MYO18A, MYO1E, MYO9A, MYOZ2, NAA15, NAP1L4, NBN, NCAM1, NCAPG, NCOA6, NCOA7, NDRG4, NECAB1, NEDD4, NEFL, NEK1, NELL1, NF1, NFKBIB, NIBAN1, NIN, NKTR, NLRC3, NOL10, NOL8, NOLC1, NOP14, NOP58, NPM3, NQO1, NRIP1, NSRP1, NUB1, NUCB2, NUF2, NUSAP1, OAF, ODAD4, ODF2, OFD1, OPA1, OPTN, OSBPL3, OSGIN2, PABPC1, PALMD, PAN2, PARD3, PARN, PCM1, PCNT, PDCD1LG2, PDLIM7, PEBP1, PHF2, PHF3, PIBF1, PITPNM3, PLBD1, PLBD2, PNISR, PNN, POF1B, POLQ, POLR3K, PPFIA1, PPIH, PPIL4, PPP1R12A, PPP1R13B, PPP1R21, PRDM5, PRLR, PRPF38B, PRUNE1, PSIP1, PTPRD, PXDN, QSOX1, RAB11A, RAI14, RAI2, RALYL, RAMP2, RAPGEF2, RB1CC1, RBBP8, RBM20, RBM25, RBM26, RBM5, REM1, RERGL, RFC1, RGS5, RHBG, RHOB, RIF1, RIOK1, RIPOR1, RNF20, RP9, RPAP2, RRBP1, RRS1, RSL1D1, RSPO4, RSRC2, S100A11, S100A16, SACS, SARDH, SCAF11, SCAPER, SCARA3, SCD5, SDAD1, SDC3, SDE2, SEC62, SEC63, SECISBP2L, SEMA3F, SENP5, SEPTIN11, SEPTIN7, SERINC2, SETBP1, SETD1B, SETX, SFSWAP, SHC2, SHE, SHISA4, SHROOM2, SKA3, SLC18A1, SLC26A3, SLC35A4, SLIT2, SLMAP, SLTM, SLU7, SMARCA2, SMC2, SMC3, SMC4, SMG1, SMG6, SMTNL2, SNAP91, SNRNP48, SNTN, SNW1, SNX2, SNX30, SP9, SPDL1, SPHK1, SPICE1, SPOCK3, SPTBN1, SRFBP1, SRRM1, SRSF11, SSH2, STAG2, STOM, SUGP2, SURF6, SVIL, SWAP70, SYNPR, SYPL2, SYTL2, TACC3, TACR3, TAF3, TAGLN, TAGLN2, TAX1BP1, TBC1D31, TCERG1, TCHP, TEK, TEKT5, TENM3, TENT4B, THOC2, TIAM2, TINAGL1, TJP1, TLCD3A, TMEM119, TMEM203, TMEM79, TMF1, TMUB1, TNC, TNIK, TNIP2, TNNC1, TNS1, TOP1, TOX2, TP53I11, TPH1, TPP2, TPX2, TRAF4, TRAPPC3L, TRIM32, TRIP11, TRPM3, TSHR, TSPAN4, TTC14, TTC21B, TTC3, TUBA1A, TUT4, TUT7, TXNRD3, U2SURP, UBALD1, UBTD1, UBXN4, UPF2, UPF3B, USP19, USP33, UTP4, VIPR1, VOPP1, VWC2, WFIKKN2, WSCD2, XPC, YKT6, ZC3H13, ZEB1, ZFYVE19, ZNF236, ZNF318, ZNF326, ZNF750, ZRANB1

Column: 41598_2025_20446_MOESM2_ESM.xlsx-Sheet1-Gene
Genes (53): ABLIM2, ACSF3, ACTG2, ADGRL3, AEBP1, APOA4, C1orf216, CASK, CHAD, CLDN11, COL10A1, CPNE7, CSRP1, CYTL1, DPYSL4, ECE2, EHF, ESRP1, FABP7, FAM135B, FGF18, FGFBP1, FMN2, FRMPD4, GABRE, GDF5, GFI1, GPR87, HMCN1, HPGDS, HSD3B7, HSPB7, IL17REL, KCND3, LRG1, MLANA, MYH11, NEFL, NPTX1, P2RX1, PDLIM7, PLOD2, POMC, POPDC2, PRLR, SLC27A6, SLITRK3, SMTNL2, SPOCK3, STMN4, STRA6, TMEM200C, ZNF750

Column: 41598_2025_20446_MOESM3_ESM.xlsx-merge_Gene_name_Promoter_-1K-Gene_Name
Genes (72): ABHD17A, ADAM9, AMMECR1L, ARHGAP12, ARL15, ATP5ME, BCL2L1, BCORL1, BRWD3, CDH18, CDH7, CEP104, CHRNA1, CLTB, CTIF, CTXN3, DACH2, DAPK3, DEPDC1B, EBF2, EDN3, EFHD2, EPB41L3, FANCM, FAT2, FBN2, GALNT14, GFPT1, GPR174, GTPBP6, HERC4, HS3ST2, JCHAIN, KIAA0040, KIF21A, KLF12, LAMB2, LIN54, LRP5, MCCC1, MFSD2A, MOB1B, MOCOS, NFIB, NT5DC1, NT5DC3, NTAQ1, PDE6B, PEBP1, PIGN, POLR1E, PUF60, PYGB, REV3L, SBF2, SH3BGRL3, SLC37A4, SLC4A8, SNAPC1, SORCS2, SRBD1, SRP54, ST3GAL3, SUPT7L, TCP11L1, TLDC2, TMEM39A, TNFRSF11A, TXNDC17, WNT5B, ZNF609, ZRANB1

Column: 41598_2025_20446_MOESM4_ESM.xlsx-merge_Gene_name_Promoter_-_1-Gene_Name
Genes (68): ACAD9, ADAM12, ATP6V0B, B4GALT2, BDH2, C1QC, CAPZA2, CAV1, CCDC60, CDH18, DIS3L, EEF1A1, FNDC3B, FOXA2, FOXO4, GAS7, GCNT7, GLRA1, GPR137C, HAUS8, IPO13, IST1, KCNH4, KDSR, LARP4, LPCAT1, LRRC8A, MAGI3, MAOB, MARK1, MAST4, MICALL1, MIGA1, MPHOSPH9, MPV17L2, MRPS15, MYOZ2, NAA15, NPAS3, NRSN1, PCSK1, PDE7A, PES1, PI4KA, PIEZO2, PLAU, PLPP7, PNISR, PSMC2, PUM2, PYGL, RAB27A, RAB5A, RGS9BP, RTF2, SCAI, SCN3A, SF3A1, SLC13A4, SLC29A1, SLC9A8, SYT7, TCF12, TFAP2A, TMEM255A, UIMC1, VPS13D, WNT11
